Paper: PMC9732287
Source: Rummagene, which extracts columns of genes from supplementary tables. Genes are given as human symbols even where the study used another organism, and not in the table's order.

Column: 42003_2022_4305_MOESM14_ESM.xlsx-Sheet1-Growth_factor; 42003_2022_4305_MOESM14_ESM.xlsx-Sheet1-Growth_factor_1; 42003_2022_4305_MOESM14_ESM.xlsx-Sheet1-Growth_factor_2
Caption: the analyzed glycosaminoglycans (Fig. 1E) (the raw data can be found in Supplementary Data **11**)  Supplementary Data 11
Genes (13): CCN2, CXCL12, FGF10, FGF2, BMP2, PF4, VEGFA, NRG1, PTN, HGF, SHH, FGF7, FGF1
